Paper: PMC8749957 (part 3 of 3)
Gene lists read by software from the paper's tables and supplementary files (Rummagene). Names were converted to human gene symbols, whatever the organism studied; row order is not kept.

Column: pr1c00743_si_002.xlsx-Datasets_for_Fig_4A_4C-Unnamed_14
Caption: pr1c00743_si_002.xlsx
Genes (54): ACE, ADGRG6, APOC3, ASPN, B4GALT4, B4GAT1, CA12, CANX, CBLN4, COL18A1, COTL1, CTSF, EEF2, ENO1, ERAP1, F13A1, FERMT3, GAL, GAPDH, GPX3, HGD, HLA-C, HSPA5, IGF2R, IL24, ILK, KPNB1, LDHB, LGALS3, LIMS1, LIPA, MAN1A1, MAN2B1, MBNL1, MGAT5, NDRG2, NFASC, NPC2, OSMR, PGAM1, PPID, PPP2R1A, PSME1, PSME2, PTPRS, PYGB, RAB6B, SIL1, SLIT1, SORD, TG, TPI1, TUBA4A, YWHAB

Column: pr1c00743_si_002.xlsx-Datasets_for_Fig_4A_4C-Extracted_dataset_from_Figure_4B
Caption: pr1c00743_si_002.xlsx
Genes (8): A2M, C1R, CSF1, HAPLN3, HSPA1B, ICAM1, MMP1, VIM

Column: pr1c00743_si_002.xlsx-Datasets_for_Fig_4A_4C-Unnamed_16
Caption: pr1c00743_si_002.xlsx
Genes (20): ACP5, ADAMTS1, AEBP1, FKBP10, FST, GALNT2, HEXB, HLA-A, HSP90B1, LOXL3, LTBP3, MYDGF, NID1, P4HA1, PDIA3, PDIA4, PPIB, SERPINA3, SPOCK1, SPON2

Column: pr1c00743_si_002.xlsx-Figure_4B-Unnamed_5
Caption: pr1c00743_si_002.xlsx
Genes (207): A2M, ACP5, ADAM9, ADAMTS1, AEBP1, ANXA1, APLP2, APOD, APOE, APP, ATF6, ATRN, AZGP1, B4GALT1, B4GALT5, BGN, BMP1, BST1, C1QTNF3, C1R, C2, C3, CALU, CCN1, CCN2, CDH2, CFI, CFL1, CGREF1, CHRDL1, CHST11, CLIC1, CLSTN1, CLTC, COCH, COL4A2, COL5A2, COL6A1, COL6A2, COL8A1, COLGALT1, CRIM1, CSF1, CST3, CTHRC1, CTSA, CTSC, CTSD, CTSZ, CUTA, DAG1, DNAJB11, DNAJB9, DNASE2, ECM1, EHBP1L1, EMILIN1, ERO1B, ERP29, FAM3C, FAT1, FKBP10, FLNA, FLRT3, FLT1, FN1, FST, GALNT2, GDF15, GFPT1, GGH, GLG1, GM2A, GPC1, GPNMB, GRN, GSN, HAPLN3, HEXA, HEXB, HLA-A, HMGB1, HSP90AA1, HSP90AB1, HSP90B1, HSPA13, HSPA6, HSPA8, HSPG2, HTRA1, HYOU1, ICAM1, IFI30, IGF2, IGFALS, IGFBP3, IGFBP4, IL1RAP, INHBA, ITM2B, JAG1, KIAA0319L, L1CAM, LAMA1, LAMB1, LAMB2, LAMC1, LDHA, LGALS3BP, LGMN, LOXL2, LOXL3, LOXL4, LPL, LRP1, LTBP3, LUM, MASP1, MCAM, MDH1, MET, MFAP2, MIF, MINPP1, MMP1, MMP2, MMP8, MYDGF, NAP1L1, NID1, NOTCH1, NOTCH2, NRP1, NRP2, NUCB1, NUCB2, OAF, OLFML3, OS9, P4HA1, PAM, PCDH1, PCOLCE, PCOLCE2, PDIA3, PDIA4, PDIA6, PGK1, PI15, PKM, PLAT, PLAUR, PLOD1, PLOD3, PLTP, PPIB, PPT1, PRDX6, PRKCSH, PRNP, PROCR, PROS1, PSAP, PTGFRN, PTPRF, PTX3, PVR, QSOX1, RAN, RCN3, SCRG1, SDC4, SDF4, SEMA3A, SEMA7A, SERPINA3, SERPINE2, SERPINF1, SFRP1, SLC3A2, SOD3, SPARC, SPOCK1, SPON2, SPP1, SRPX, SUMF2, TAC1, TGFBI, THBS1, TIMP2, TNC, TNFAIP6, TPP1, TUBB, TYRO3, UTS2, UXS1, VASN, VGF, VIM, VNN1, VPS37B, VWA1, XIRP2, YBX1, YWHAQ

Column: pr1c00743_si_002.xlsx-Treatment_specific_changes-Up-regulated_Unique_to_treatment_after_filtered_against_methionine_control_at_least_3_valid_values_per_condition
Caption: pr1c00743_si_002.xlsx
Genes (74): ACE, ACP5, ADAMTS1, ADGRG6, AEBP1, APOC3, ASPN, B4GALT4, B4GAT1, CA12, CANX, CBLN4, COL18A1, COTL1, CTSF, EEF2, ENO1, ERAP1, F13A1, FERMT3, FKBP10, FST, GAL, GALNT2, GAPDH, GPX3, HEXB, HGD, HLA-A, HLA-C, HSP90B1, HSPA5, IGF2R, IL24, ILK, KPNB1, LDHB, LGALS3, LIMS1, LIPA, LOXL3, LTBP3, MAN1A1, MAN2B1, MBNL1, MGAT5, MYDGF, NDRG2, NFASC, NID1, NPC2, OSMR, P4HA1, PDIA3, PDIA4, PGAM1, PPIB, PPID, PPP2R1A, PSME1, PSME2, PTPRS, PYGB, RAB6B, SERPINA3, SIL1, SLIT1, SORD, SPOCK1, SPON2, TG, TPI1, TUBA4A, YWHAB

Column: pr1c00743_si_002.xlsx-Treatment_specific_changes-Unnamed_1
Caption: pr1c00743_si_002.xlsx
Genes (40): A2M, ADAMTS4, ALDOC, ANTXR1, ATP6AP2, C1R, C1S, CD74, COL19A1, CSF1, FSIP2, GOLM2, HAPLN1, HAPLN3, HLA-G, HNRNPA2B1, HSPA1B, ICAM1, ICOSLG, IDH1, IL6ST, ITGA2, LDLR, LMNA, MMP1, NBEA, NRCAM, PRSS23, PSMA6, PYGL, RAC1, S100A6, TIMP1, TIMP3, TKT, VCL, VIM, YWHAE, YWHAG, YWHAZ
